Paper: PMC8320021
Source: Rummagene, which extracts columns of genes from supplementary tables. Genes are given as human symbols even where the study used another organism, and not in the table's order.

Column: fonc-11-626663.nxml--Cell_type
Caption: (COR˃0.2). The results remained unchanged after adjustment for tumor purity and patient age ( **Table 1**)  Correlation analysis between ASF1B and immune cell type markers in TIMER databaseCORB cellsCD19CD86CD8+ T cellsCD8BNeutrophilsSIGLEC5KIR2DL3KIR2DL4CSF3RFPR1Dendritic cellsITGAXSTAT4STAT1MonocyteCCL2CD68Treg cellsPD1CCR8MacrophagesCD163MS4A4ACEACAM8Natural killer cellsKIR2DS4
Genes (18): CCL2, CCR8, CD163, CD19, CD68, CD86, CD8B, CEACAM8, CSF3R, FPR1, ITGAX, KIR2DL3, KIR2DL4, KIR2DS4, MS4A4A, SIGLEC5, STAT1, STAT4
